Gene lists read by software from the paper's tables and supplementary files (Rummagene). Names were converted to human gene symbols, whatever the organism studied; row order is not kept.

Genes (135): KCTD10 FBXL20 MAP3K11 PTPRJ STAT3 APEH MS4A2 SERINC3 EIF2B2 FADS2 PTGER4 SMARCA4 PLEC MMP9 MADD NECTIN2 IRF1 SCARB1 SLC25A29 MRPL33 IL6R GMIP LILRA5 INPP5E SLC26A6 SBK1 CSK ERAL1 MS4A4A TENT4B HSD17B13 BRD7 MAU2 LNPEP ZGPAT UBA7 CELF1 TMED4 ZNF668 IKZF3 FES MYBPC3 NUP160 NT5C2 SP4 GSTM4 TAGLN ATG16L1 SF3A1 IREB2 TNFRSF14 CCDC92 APOBR PLCL1 CISD1 GSDMB CARD9 NRBP1 ZFP90 PPP1R1B SH2B3 SPI1 BCKDK NFATC3 MS4A6A RHD PTK2B RFXANK ATP5MC1 DUS2 ENTR1 PCSK7 SCAND1 TUFM TYK2 ULK3 KLHDC8B HELZ2 AMT FURIN MMAB HP USP4 SNX17 SGF29 ORMDL3 MARCHF2 LPL DNLZ GPBAR1 LCAT DHX38 TNPO3 UBE2L3 NR1H3 DPEP3 GPR146 EPHA1 RBM6 DPEP2 SPCS1 FADS1 NSMAF DR1 ABCB9 VAMP8 SWAP70 MCM6 GRINA SLC22A5 PARK7 OASL LIME1 ACKR1 SLC22A4 ERP29 CDK12 RPL17 MAFB LACTB DCAKD ACP2 ADO DCPS GATAD2A RNASET2 SIDT2 RIPOR1 NT5DC1 ATP13A1 RAB3IL1 PSMA4 AKT1 ADCY7 EIF2B4
Column: 13073_2016_338_MOESM1_ESM.xlsx-S2_GWS_for_SMR-Unnamed_3

Genes (51): ZFP90 GPR146 DPEP3 MS4A4A DR1 UBE2L3 SPCS1 CARD9 MAFB TUFM BCKDK PARK7 GPBAR1 ABCB9 NFATC3 NRBP1 SLC26A6 PLCL1 EIF2B2 RNASET2 LIME1 IRF1 CISD1 LACTB MMAB LILRA5 STAT3 TENT4B SBK1 MS4A2 PLEC APEH ACKR1 IKZF3 ERAL1 RBM6 SH2B3 TMED4 ORMDL3 SCAND1 VAMP8 ATP5MC1 TNFRSF14 SWAP70 GRINA LCAT FBXL20 TNPO3 PSMA4 AKT1 IL6R
Column: 13073_2016_338_MOESM1_ESM.xlsx-S3_SMR_and_HEIDI-Unnamed_3

Genes (15): GPBAR1 ZFP90 PLCL1 CISD1 ERAL1 PARK7 EIF2B2 TNFRSF14 ATP5MC1 APEH ABCB9 SPCS1 TNPO3 TUFM GPR146
Column: 13073_2016_338_MOESM1_ESM.xlsx-S4_Novel_genes-Unnamed_3

Genes (15): GPBAR1 IRF1 SH2B3 PLEC MMAB TUFM RNASET2 GRINA TMED4 CARD9 TNFRSF14 PARK7 APEH UBE2L3 STAT3
Column: 13073_2016_338_MOESM1_ESM.xlsx-S5_Cross_Trait_Associations-Unnamed_3

Genes (10): CARD9 PARK7 APEH IRF1 RNASET2 TNFRSF14 STAT3 UBE2L3 GPBAR1 TUFM
Column: 13073_2016_338_MOESM1_ESM.xlsx-S6_IBD_CD_and_UC_Associations-Unnamed_1

Genes (5): SH2B3 GRINA MMAB PLEC TMED4
Column: 13073_2016_338_MOESM1_ESM.xlsx-S7_HDL_LDL_and_TC_Associations-Unnamed_1

Paper: PMC4979185
